Paper: PMC9981729 (part 2 of 2)
Source: Rummagene, which extracts columns of genes from supplementary tables. Genes are given as human symbols even where the study used another organism, and not in the table's order.

Column: 41598_2023_30603_MOESM2_ESM.xlsx-Sheet1-Unnamed_28
Caption: detail, we integrated all five whole-tissue datasets and observed a distinct ionocyte cluster expressing FOXI**1**  Supplementary Information 2
Genes (677): AACS ABCA1 ABCF3 ACSF3 ACSS1 ACTR10 ACTR1A ACTR6 ADK AGPAT2 AHI1 AIMP2 AKIP1 ALAS1 ALDH3A2 ALDH7A1 AMZ2 ANKRD26 ANKRD36 ANKRD6 ANXA1 ANXA7 APOBEC3C APOBEC3G APOL2 APOL6 ARF3 ARF6 ARHGEF16 ARHGEF37 ARID4B ARMC9 ARMCX3 ARPC3 ARVCF ASCL1 ASNS ATAD3C ATF5 ATF7IP2 ATG13 ATL1 ATP2C1 ATP5IF1 ATP6V0A1 ATP6V0D1 AVIL B3GNT8 BABAM1 BAG2 BAG6 BAIAP2 BAX BBIP1 BCL3 BEND5 BEST1 BICD1 BKGD BLVRA BNC2 BPGM BRI3BP BUD23 C11orf58 C1D C1QBP C5orf15 C8orf82 CAAP1 CACNA2D3 CAMK2B CAPN1 CAPS CCDC126 CCDC148 CCDC34 CCDC59 CCDC8 CCDC88C CCDC90B CCNC CCNDBP1 CCT4 CCT5 CCT7 CCT8 CDC16 CDC37L1 CDC5L CDC73 CDH2 CEBPG CEL CEP104 CEP70 CERK CERS2 CETN3 CHCHD1 CHCHD3 CHCHD5 CHMP1B CHMP5 CHST12 CHST15 CHST3 CIRBP CLCN7 CLDN23 CLDN9 CLGN CLMB CLTB CMIP CMTM6 CNTNAP2 COLGALT2 COMMD7 COPB1 COPRS COPS4 COQ4 COQ7 CORO7 CPNE1 CPXM2 CREBL2 CSPP1 CTSA CTSS CYB561D2 CYBA CYTH2 DAP3 DAPK3 DAZAP2 DCPH1 DDHD1 DDIT4 DDX1 DDX11 DDX19B DDX24 DDX59 DHX36 DHX57 DLAT DLG2 DMAC2 DMPK DNAAF2 DNAL1 DNALI1 DNASE2 DPCD DPH5 DRAP1 DRC11 DSG3 DTX3 DTX3L DUSP10 DYNC1LI1 DYNC2I2 DYNC2LI1 DYNLL2 DYNLT2B ECSIT EFR3A EIF1AY EIF4A3 EIF4H EIF5 ELMO3 ELP2 EMC3 EMC4 ENTPD2 EPB41L3 EPC1 EPHB2 EPN2 ERGIC3 ERICH1 ERLEC1 ERP29 ESPN ETV7 EXOC7 EXOSC3 EXOSC5 F11R FAAH FAM120AOS FAM131C FAM234A FAM76A FAT3 FBH1 FBXO21 FBXO25 FKBP3 FN3K FOXG1 FOXP4 FST FXYD2 FXYD6 GABARAP GABPB1 GALNS GBP1 GCC2 GET3 GGA1 GGPS1 GKAP1 GLRX3 GLYR1 GMPS GNPAT GOLGA5 GPR157 GPR85 GPS2 GSTM3 GTF2E2 GTF2IRD2 GTF3C2 GTPBP10 GUCA1A HCAR2 HELB HERC6 HIVEP1 HLTF HMGCL HNRNPA2B1 HNRNPH1 HNRNPK HNRNPM HSF1 HSP90AA1 HSPA4L HSPA5 HVCN1 ID2 IDH3B IFI27 IFI6 IFNGR1 IFT25 IFT43 IFT46 ILKAP INHBB IRF3 IRF7 IRF9 IRX3 ISG15 ISG20 ITGA3 IWS1 IZUMO4 JOSD2 KARS1 KAT5 KBTBD7 KCNE4 KDSR KHDRBS1 KIF19 KIF3A KLF10 KLF4 KLHL2 KMT5C KNOP1 KRR1 KRT17 LAMP1 LARGE2 LARP7 LEO1 LGALS3BP LIAT1 LLPH LONP1 LRGUK LRRC1 LRRC23 LRRC40 LRRC47 LRRC61 LSM6 LTAP1 LTBP2 LTO1 LYSMD2 MACO1 MACROH2A2 MAD1L1 MAEA MAFA MALT1 MAP9 MAPK15 MAPK1IP1L MAPKAPK5 MAPRE1 MARK1 MAX MCL1 MCUR1 MDM4 MEAF6 MED17 MED21 METAP2 METTL14 METTL17 METTL21A METTL23 METTL26 METTL9 MFSD6L MICU2 MIPEP MLLT11 MMADHC MMGT1 MPHOSPH8 MROH1 MRPL44 MRPL50 MRPL58 MRPS31 MRPS9 MT1X MTCH2 MTHFS MTMR3 MX1 MXD4 MYH14 MZF1 MZT1 N4BP2L1 NAE1 NBEAL1 NCAM1 NDFIP2 NEMF NFATC1 NFATC3 NFIA NICOL1 NIN NKAIN4 NOSIP NR1H2 NRCAM NSD3 NSUN5 NT5DC1 NTAN1 NTHL1 NUDC NUDCD2 NUDT14 NUDT21 NUPR2 OAZ1 OS9 PAK1IP1 PAK5 PAN3 PARK7 PARP16 PARP9 PAX9 PBXIP1 PCLO PCNP PCNX4 PCP4 PDCD6IP PDCL3 PDE11A PDHB PDPK1 PDZD2 PEX11G PEX39 PFDN2 PGD PHACTR3 PHF1 PI3 PI4KB PIH1D1 PIM2 PIN1 PITRM1 PLCE1 PLEK2 PLEKHH3 PLXNB1 PMFBP1 PNMA1 PNMA6A POLR2J3 POMGNT1 POR POU2AF2 PPCS PPHLN1 PPM1H PPP1CC PPP1R10 PPP1R2 PPP4R2 PPP4R3B PPP6C PQBP1 PRCC PRKAB1 PRKCSH PRKRA PRKX PROSER3 PRPF19 PRPF3 PRPF6 PRPSAP2 PSAP PSMA2 PSMA3 PSMA4 PSMA6 PSMB1 PSMB10 PSMB3 PSMB6 PSMB7 PSMB9 PSMC4 PSMD2 PSMD4 PSMD6 PSME1 PSME3IP1 PTGR2 PXYLP1 QPCT R3HDM4 RAB11B RAB18 RAB1A RAB20 RAB2A RAB5IF RABEP2 RABIF RABL2B RAD50 RASGEF1B RBM23 RBM38 RBMS3 RBMX RCN2 REV3L RFC2 RGS17 RHBDL1 RHBDL2 RHEB RHPN1 RLIG1 RNF111 RNF150 RNF186 RNF19A RNF213 RNF34 RNF40 RNF6 RPA2 RPH3AL RPL7L1 RPN2 RPP25L RPRM RRAS2 S100A2 SAFB2 SARDH SBNO2 SCAF11 SCAPER SCCPDH SCO2 SCP2 SCUBE3 SCYL1 SDHAF2 SENP2 SENP6 SF3B6 SFN SFR1 SGCB SIRAL2 SIRT2 SIRT5 SKIC8 SLC12A7 SLC16A10 SLC16A3 SLC25A25 SLC30A3 SLC35B4 SLC36A4 SLC3A2 SLC75A1 SLC7A1 SLCO3A1 SLMAP SLU7 SMARCAL1 SMARCB1 SMC3 SMIM15 SMIM24 SMOC1 SMPDL3A SMPDL3B SMURF2 SNAP47 SNAPC5 SNAPIN SNCAIP SNF8 SNRNP35 SNX7 SOCS1 SON SOWAHC SPNS1 SPOCK2 SPPL2B SPSB1 SPSB3 SRSF1 SRSF6 SSR1 ST3GAL5 STAT1 STAU2 STK26 STRAP SUSD3 SYMPK SYNDIG1 SYNGR2 TADA3 TAF7 TAGAP TAP1 TAPBPL TBC1D17 TBC1D2B TBCA TBCC TCEA2 TCERG1 TCP11L2 TCTA TCTN1 TDRD3 TENM3 TGIF1 THOC1 THOC3 THOC6 THRAP3 THUMPD3 TM7SF3 TM9SF2 TMED2 TMED8 TMEM126B TMEM127 TMEM171 TMEM233 TMEM33 TMEM50A TMEM53 TMEM68 TMF1 TNK2 TOMM22 TOR3A TPM1 TPMT TPPP3 TPRG1L TRABD TRAF3IP2 TRIM26 TRIM56 TRIM69 TRMT11 TRNAU1AP TRPM2 TSEN15 TSG101 TSGA10 TSLIG3B TSSC4 TTC17 TUBA1A TUBB2A TXN TXNDC9 UBALD1 UBB UBC UBE2A UBE2F UBQLN2 UBXN1 UBXN6 UFC1 UNC45A UPF2 UQCRHL USHBP1 USP1 USP11 USP12 USP16 USP42 USP8 VMA12 VPS51 VRK1 VRK3 WASHC1 WASHC3 WBP4 WDR18 WDR55 WDSUB1 WHRN XPA XRCC1 YPEL5 YWHAH ZFAND5 ZMYM5 ZNF205 ZNF24 ZNF254 ZNF274 ZNF385A ZNF587 ZNF669 ZNF688 ZNF706 ZNF75A ZNF844 ZNG1B ZSCAN18

Column: 41598_2023_30603_MOESM2_ESM.xlsx-Sheet1-Unnamed_29
Caption: detail, we integrated all five whole-tissue datasets and observed a distinct ionocyte cluster expressing FOXI**1**  Supplementary Information 2
Genes (208): A4GALT ACADVL ACOT11 ACTN4 ADGRF1 ADGRF5 ALDH1A1 ALDH1A3 ALDH2 AMOTL2 ANXA2 AP2M1 AQP9 ARG2 ARHGAP6 ARHGDIA ARPC2 B4GALT1 BAG3 BAZ1A BBLN BIRC3 BLOC1S1 BRI3 BTG1 C6orf62 CALM3 CAPG CAPZA2 CAT CAV1 CAV2 CCDC80 CCL2 CCL20 CCNI2 CD40 CDC42EP1 CELF1 CFLAR CGGBP1 CHST2 CLIC1 CLMN CNIH4 CNOT6L COL4A3 COL9A3 COLEC12 CRIM1 CRYAB CSF1 CTSZ CXCL1 CXCL16 CXCL3 CYB5R3 CYP1A1 CYP1A2 CYP1B1 CYP3A5 DDAH2 DDT DEFB1 DHCR24 DPP7 EBPL EFEMP2 EFNB2 EIF3L EPDR1 ERLN F3 FAAP20 FBXL15 FBXL3 FLOT1 FNIP2 FOLR1 FSTL3 FTL FUS GCLM GLRX GLTP GLUL GPX1 GPX3 GSN HES4 HIPK1 HLA-E HLA-F HPN HSD17B12 HSPB8 HYI IER5 IFI27L2 IFIT2 IFNGR2 IFRD1 INO80D ITM2C KLHL21 LAMTOR4 LGMN LIF LMNA LRRFIP1 LURAP1L LUZP1 MAP1B MAP2K3 MAP3K20 MAP7D1 MGLL MINDY2 MMP7 MSN MT3 MYH9 MYLIP NCEH1 NEDD9 NENF NFKBID NFKBIE NNMT NOP53 NPDC1 NT5C NUPR2 OGDH PCYOX1 PDGFA PLAAT3 PLEKHA4 PNRC1 PNRC2 PRAG1 PRXL2C PSMA7 PTN RBPMS RCAN1 RGCC RGS16 RILP RND3 RPL14 RPL21 RPL28 RPL4 RPL7 RPL8 RPS11 RPS20 RPS5 RPSA S100A10 S100A13 S100A14 S100A16 SELENOM SELENOP SERINC1 SFPQ SLC19A2 SMIM5 SNN SPON2 SPX SRARP SRCAP SRPX SUB1 TACC1 TAGLN2 TARS3 TBC1D2 TCIM TEAD1 THRSP TICAM1 TIMP2 TIMP3 TLR2 TMEM106C TMEM74 TMSB4X TMTC1 TNFAIP2 TOR1AIP2 TPRG1 TSC22D2 TSPAN7 TUBA1C TXNRD1 UBA52 UBE2D1 UBE2I UPP1 USF2 VIM WTAP YWHAB ZFP36L2

Column: 41598_2023_30603_MOESM2_ESM.xlsx-Sheet1-Unnamed_30
Caption: detail, we integrated all five whole-tissue datasets and observed a distinct ionocyte cluster expressing FOXI**1**  Supplementary Information 2
Genes (816): ABI2 ABLIM1 ACBD3 ACIN1 ACKR3 ACVR1 ADAM10 ADD3 ADNP AFDN AFF4 AFTPH AGAP1 AGO1 AGO2 AGR2 AGRN AHCYL1 AKT1 AKT2 AMACR ANKIB1 ANKRD11 ANKRD17 ANKRD49 ANKRD50 ANP32B AP1G1 AP2B1 APBB2 APEX1 APPL1 ARCN1 ARFGEF1 ARHGAP21 ARHGEF12 ARID1A ARID2 ARLN ARPP19 ARTN ASAP2 ASH1L ATF7IP ATOSA ATP11B ATP12A ATP13A3 ATP5F1A ATP5F1B ATP5F1C ATP5F1D ATP5F1E ATP5IF1 ATP5MC1 ATP5MC2 ATP5MC3 ATP5ME ATP5MF ATP5MG ATP5MJ ATP5MK ATP5PB ATP5PD ATP5PF ATP5PO ATXN7L3B BARD1 BASP1 BCL2L2-PABPN1 BCLAF1 BEX3 BIRC2 BIRC6 BMF BNIP3L BOD1L1 BORCS7 BPIFA1 BPIFA2 BPTF BRAF BTBD2 BTF3 BZW1 C1orf21 CAMK2D CAMLG CAND1 CAPRIN1 CARM1 CASC3 CASK CASP3 CBR4 CBX1 CBX3 CBX5 CCAR1 CCDC112 CCNT1 CCNY CCT3 CCT6A CDK13 CDK16 CDK19 CDK6 CENPW CENPX CERS6 CERT1 CHD3 CHD4 CHD6 CHD8 CHD9 CIB2 CKAP2 CKAP4 CLCN3 CLDN12 CLDND1 CLINT1 CLOCK CLTC CMAS CNFN CNN2 CNOT1 CNOT12 CNOT2 CNOT6 CNOT8 COL3A1 COPA COPS2 COPS9 CORO2A COXFA4L2 CPD CREB3L2 CREBRF CRYM CS CSDE1 CSNK1E CSNK1G3 CTDNEP1 CTDSPL2 CTNND1 CTR9 CUL3 CXXC5 CYP2F1 DAG1 DCAF16 DCAF5 DCP2 DDI2 DDX17 DDX39B DDX42 DENND10 DENND11 DENND2B DHRS9 DHX15 DIP2B DMAC1 DNAJC25-GNG10 DNASE1 DPYSL3 DUS1L DUSP4 DVL3 DYNC1H1 DYNC1I2 EDN2 EHMT1 EI24 EIF2A EIF3A EIF3B EIF3C EIF3CL EIF3E EIF4A1 EIF4EBP2 EIF4G1 EIF4G3 EIF5AL1 ELAVL1 ELOA ELOB ELOC ENAH ENO2 EPRS1 EPS8L1 ERBIN ERGIC1 ERV3-1 ESRP1 ETNK1 EZH2 FAM120A FAM199X FAM20B FAM53C FARP1 FASN FAT1 FBLIM1 FBXO9 FBXW7 FGFR3 FMR1 FOXA1 FOXD1 FOXJ3 FOXK2 FOXQ1 FRAT2 FRYL FUT2 FUT6 FXR1 FYTTD1 FZD3 G3BP1 G3BP2 GABRE GAN GANAB GATAD1 GDF15 GMCL1 GNAL GNB1 GNG10 GOLGA2 GOLGB1 GOSR1 GPATCH2L GPBP1L1 GPC1 GPRC5C GRK2 GSK3A GTF2H2 GTF2I H1-10 H1-2 H1-3 H2AC25 H2AC6 H3-3A H3-5 HAPSTR1 HDAC2 HDGF HDGFL3 HDLBP HELZ HERC4 HILPDA HK2 HMGA1 HMGCR HMGCS1 HMGXB4 HNRNPAB HNRNPD HNRNPL HNRNPR HNRNPU HOMER3 HPS4 HS3ST1 HS3ST6 HSD11B2 HSP90AB1 HSPD1 HUWE1 HYPK IGBP1 IGF1R IGF2R IGFBP2 IKZF2 IMPDH2 INPP5B INPPL1 IPO7 IRAG2 IREB2 IRF2BP2 IST1 ITCH ITGB4 ITPRIPL2 JMY JPT1 KANK2 KANSL1 KAT6B KATNBL1 KCMF1 KDELR1 KDM1A KDM2A KDM5A KDM5B KDM5C KHDC4 KHSRP KIAA0319L KIAA1191 KLHL24 KPNA4 KRABD2 KRAS KREMEN1 KRT10 KYAT3 L2HGDH LAMA5 LAPTM4B LARP1 LCOR LCORL LDAF1 LEPR LFNG LGALS8 LIMD1 LIN7C LMAN1 LMTK2 LNPK LONP2 LPCAT4 LPIN2 LRAT LRBA LRP5 LRPPRC LRRC42 LSM14B LTN1 LUC7L LUC7L2 LUC7L3 MACO1 MAGED1 MAN1A2 MANEAL MAOA MAP2K2 MAP3K2 MAP4K4 MAPK6 MARF1 MARK2 MARK3 MAZ MBD2 MBD5 MBTPS1 MCCC2 MCRIP1 MCRIP2 MCTP2 MDM2 MED13L MEIS1 MESD METTL26 MEX3A MEX3D MFHAS1 MIA2 MIB1 MICAL3 MIGA1 MKNK2 MMP24OS MOB4 MORC3 MRPS6 MSL1 MT-ATP6 MT-ATP8 MT-CO1 MT-CO2 MT-CO3 MT-CYB MT-ND1 MT-ND2 MT-ND3 MT-ND4 MT-ND4L MT-ND5 MT-ND6 MTA3 MTF2 MTPN MTREX MUC4 MXI1 MXRA7 MYB MYL6B MYOF MYSM1 N4BP2 NACA NACA2 NAV1 NBDY NBL1 NBPF12 NCK2 NCKAP1 NDRG1 NECAP1 NECTIN4 NELFA NET1 NIBAN2 NIPSNAP2 NKTR NME1-NME2 NME2 NMU NONO NOP53 NOTCH2 NR1D2 NR2F2 NR4A2 NREP NSA2 NSD3 NSF NUCKS1 NUCLEOLIN NUDT3 NUFIP2 NUMA1 NUP58 NXPH4 OBSL1 OGA OLA1 OSBPL9 OST4 P4HA1 PAFAH1B3 PAK1 PALS1 PANK3 PARD3 PATJ PATZ1 PAXBP1 PAXX PBX1 PCBP1 PCBP2 PCSK1N PDP1 PDS5A PEDS1 PGM3 PGPEP1 PHB2 PHF10 PHF20L1 PHF3 PHF6 PHLDA2 PIAS1 PIAS2 PITX1 PKN2 PKP4 PLEKHA5 PLPP5 PLS1 PLXNB2 POFUT4 POLR2A POLR2M POSTN POTEF POU2AF3 POU2F3 PPIAL4G PPME1 PPP2R5E PPP4R1 PPTC7 PRELID3B PRKCI PRPF40A PRPF8 PRR14L PRR15 PRRC1 PRRC2C PRXL2A PSMB5 PTEN PTGFRN PTK7 PTMA PTMS PTOV1 PTPA PUM1 PUM2 PURA PURB PXDN QSER1 R3HDM2 RAB11FIP4 RAB14 RAB3GAP2 RAB5B RABGAP1 RACK1 RAD21 RAI1 RALBP1 RAMAC RANBP2 RAP2A RBBP5 RBM12B RBM14-RBM4 RBM15B RBM26 RBM33 RBM39 RBM4 RBM5 RC3H1 RC3H2 RCC2 RCOR1 RDH14 RETREG2 RHOQ RIOK3 RLIM RNASEK RNF103-CHMP3 RNF168 RNF183 RNF187 RNF4 ROBO1 RPL12 RPL15 RPL17-C18orf32 RPL18 RPL22 RPL22L1 RPL23 RPL24 RPL29 RPL34 RPL36 RPL36A-HNRNPH2 RPL37 RPL39 RPL5 RPL6 RPL7A RPLP0 RPRD2 RPS12 RPS24 RPS28 RPS4Y1 RPS7 RPS8 RREB1 RSF1 RSL24D1 RSRC2 RTF2 RTL8A RTL8C RTRAF RUNX2 RXYLT1 RYBP RYK S100P SACK1A SACK1H SARAF SATB1 SCNM1 SCRIB SDC1 SEC31A SEC61G SELENOF SELENOH SELENOK SELENOM SELENOP SELENOS SELENOT SELENOW SEM1 SEMA3E SEMA4B SENP7 SERBP1 SERPINB3 SERPINB4 SERPINF1 SERTAD2 SET SETD2 SETD5 SF1 SFT2D2 SH3GL1 SH3GLB1 SH3GLB2 SH3PXD2A SHPRH SIAH2 SIPA1L3 SKAP2 SKIC3 SLC25A23 SLC29A1 SLC2A1 SLC35E1 SLC5A3 SLC6A6 SLC6A9 SLC9A7 SLC9D1 SLK SMAD5 SMARCD1 SMC5 SMG1 SMIM26 SMNDC1 SNAPC3 SNRNP200 SNU13 SNURF SOS2 SOX2 SP1 SPECC1 SPEN SPICE1 SPIN1 SPRR2A SRD5A1 SREK1 SRPRA SRRM1 SRRM2 SRSF11 SSBP2 SSBP3 STAG2 STAP2 STARD4 STAT6 STK38 STK38L STMN1 STMP1 STON2 STRN4 SYNCRIP SYNJ2 SYTL2 TAF1D TANC2 TAOK1 TARS1 TAX1BP3 TCEA1 TCEAL4 TCEAL9 TDG TET2 TFDP2 TFF3 TGIF2-RAB5IF THOC2 TIA1 TIAL1 TIMM13 TINCR TLK1 TM9SF3 TMEM132A TMEM238 TMEM258 TMEM263 TMEM41B TMPRSS11E TMPRSS4 TNKS TNKS2 TNRC18 TOP2B TP53 TP53I11 TP53INP1 TPBG TPR TRAK1 TRIM28 TRIP11 TRIP12 TRIR TRMT5 TRPC4AP TSHZ2 TTC3 TTC9 TTYH3 TUFT1 TUSC3 TUT4 TUT7 TWSG1 TXNL4A TZMP1 UBA1 UBE2K UBE2M UBE2Q1 UBE2R2 UBE2V1 UBE3A UBN2 UBR2 UBR4 UBR5 UBXN7 UFD1 UFM1 UPF1 UPK1B URI1 USP14 USP33 VANGL2 VGLL4 WAC WASF2 WBP1 WDFY3 WDR26 WDR59 WDR6 WEE1 WRNIP1 WSB2 XIAP XPO1 XPOT YAP1 YARS1 YBX3 YES1 YLPM1 YME1L1 YOD1 YPEL3 YTHDF1 YWHAG ZBTB10 ZBTB41 ZCCHC8 ZDHHC5 ZFAND3 ZFPM1 ZFR ZMAT3 ZMYND8 ZNF148 ZNF207 ZNF326 ZNF395 ZNF451 ZNF493 ZNF518A ZNF609 ZNF703 ZNF704 ZNF713 ZNF738 ZNF773 ZNF791 ZNRF1 ZRANB1 ZSWIM8

Column: 41598_2023_30603_MOESM2_ESM.xlsx-Sheet1-Unnamed_31
Caption: detail, we integrated all five whole-tissue datasets and observed a distinct ionocyte cluster expressing FOXI**1**  Supplementary Information 2
Genes (430): ABCA10 ABCC5 ACACA ACADL ADAM22 ADAMTS18 ADAMTSL1 ADAMTSL3 ADCY1 ADGRF5 ADTRP AHCYL2 ALPK3 ALS2CL AMMECR1 ANGPT1 ANKRD22 ANKRD28 ANKRD44 ANKS1A ARAP1 ARHGEF7 ARL15 ARL6 ARMH3 ARNT2 ARSG ASB9 ASCC3 ASTN2 ASXL1 ATP10D ATP2C2 ATP8A1 B4GALNT2 B4GALNT3 BACH1 BACH2 BAIAP2L1 BCAP29 BCL2L13 BCL9 BCO2 BMPR1B BTAF1 BTG3 CA5B CAB39 CACNB2 CAMSAP2 CAPN13 CARS1 CBFB CCBE1 CCDC200 CCNJL CCNT2 CDC42SE2 CDK8 CDYL CDYL2 CEP152 CEP78 CEP85 CERS4 CHL1 CLEC16A CMSS1 CNTNAP5 COG5 COL24A1 COL4A4 COL6A1 CPAMD8 CPNE2 CPPED1 CR1L CRY2 CTDSPL CUL5 CYTIP DAP DCAF6 DCLK2 DDR2 DDX52 DEAF1 DIAPH1 DIP2C DLC1 DLG5 DLL1 DOCK10 DOCK4 DOCK5 DOCK8 DOP1B DPY19L2 DPYD DSCAML1 DUSP15 DYRK1A EBF2 ECPAS EDARADD EFCAB13 EGLN1 EIF3H EIPR1 ELAVL2 ELK4 ELOVL7 ELP3 EML2 EPC2 ERC2 EVI5L EXOC6 EXT1 EXTL2 FA2H FAAH2 FAF1 FAM117B FAM13B FAM13C FAM169A FAM234B FARS2 FBN3 FBXL17 FBXL2 FBXW4 FER FGF12 FGF7 FGF9 FHIP1A FMNL3 FNDC3A FOCAD FOXO1 FREM1 FYB2 FYCO1 G0S2 GALNT10 GALNT17 GARNL3 GAS2 GCGR GNG12 GPAT3 GPC3 GPHN GPRIN3 GRAMD1C GRAMD2B GRB10 GRIP1 GRIP2 GRM8 GULP1 HDAC5 HERC1 HLCS HMBOX1 HNF1B HOXB3 HS6ST3 HSPH1 INPP4A INPP5A INSIG2 INSRR INSYN1 INTS12 INTS7 INTS9 IPCEF1 IQSEC1 IRAK4 ITPK1 JADE3 KBTBD12 KCNC4 KCNG3 KCTD20 KIAA1328 KIF13A KIF3B KLRD1 LAMA2 LAMA3 LAMA4 LAMC1 LEF1 LIN7A LOC107983987 LONRF2 LOXHD1 LPAR1 LRMDA LRP11 LYST MACROD2 MAN1C1 MAP2 MAP2K1 MAP2K6 MAP3K20 MAP3K7CL MAP4K3 MAPRE2 MBNL1 MCC MCOLN3 MCU MDFIC MED14 MED27 MINDY1 MPP7 MR1 MRTFB MVB12B MYO19 MYO1D MYRIP NCOA2 NF2 NLRC5 NPNT NR3C2 NRXN3 NSUN7 NUP160 NXPH2 OSBPL3 PAK5 PAPOLA PARP8 PARVA PBX3 PCBP3 PCED1B PCMTD2 PCNX4 PCSK7 PDE1A PDE4D PDIA6 PHACTR2 PHKA1 PISD PKIA PLA2G4A PLA2G4F PLAGL2 PLCH1 PLCL1 PLCL2 PLEKHA8 PLPP3 PLPP4 PPARG PPIP5K1 PPM1E PPP3CA PPP4R4 PPP6R3 PRDM4 PRKAB2 PRKCA PRKCE PRKG1 PRKN PRMT8 PSMD14 PTBP3 PTGFR PTPN21 PTPRC PTPRJ PXN PYY QKI RAB31 RAB3B RAD54L2 RANBP9 RAP1A RAPGEF1 REEP3 REV1 RHBDD1 RIC1 RIOX2 RIPOR3 RNF169 RNF38 RNGTT RORA RPTOR RSRC1 RTN1 RUFY3 SACK1B SACK1F SAMD12 SAMD5 SCAF8 SCAMP1 SCFD2 SCLT1 SCMH1 SCN2A SEC24B SELENOI SESN1 SETBP1 SETDB2 SETMAR SGK3 SGMS1 SGPP2 SH3RF2 SH3TC1 SHOC1 SHROOM2 SIM1 SKAP1 SLC16A5 SLC22A15 SLC22A23 SLC24A2 SLC26A4 SLC26A5 SLC38A11 SLC44A1 SLC4A1 SLC4A9 SLC66A3 SLC9A2 SLIT2 SLX4IP SMURF1 SNED1 SNX13 SNX24 SPAG9 SPESP1 SPINK1 SPOPL SPRED2 SPSB4 SPTBN2 SPTLC2 SPTLC3 ST8SIA5 ST8SIA6 STIM1 STK3 STPG2 STT3B STUM STX18 STXBP3 SULT1C2 SUPT3H SUSD1 SVEP1 SVOPL TAF3 TANGO2 TBC1D12 TBL1X TBXAS1 TCF7L1 TCF7L2 TENT5A THEM4 THSD7A THSD7B TIAM1 TIMD4 TLDC2 TLK2 TMCC1 TMEM101 TMEM163 TMEM38A TMEM65 TMLHE TNFAIP8 TRA2A TRAF3 TRAF3IP3 TRMT9B TRPC1 TTC39B TXNIP U2SURP UAP1 UBE2QL1 UMAD1 UNC5D UNC80 USP54 USP6NL USP7 UST VAT1L VWA5B1 WASHC3 WIPF1 WNK3 WWOX XPR1 YPEL2 ZBTB4 ZFP64 ZFYVE16 ZMIZ1 ZNF208 ZNF236 ZNF618 ZNF678 ZNRF3 ZSWIM5
